Gene lists read by software from the paper's tables and supplementary files (Rummagene). Names were converted to human gene symbols, whatever the organism studied; row order is not kept.

Genes (9): TUBB3, NKX2-1, ASCL1, FOXG1, SLC32A1, PAX6, LHX6, OLIG2, NKX6-2
Column: FEB4-8-502-s006.xlsx-TPM_of_predicted_miRNAs-Unnamed_0
Caption: III Beta‐TUBULIN, NKX2.1, NKX6.2, OLIG1, LHX6, CALB1, VGAT, SST and MASH1 were found (Table **S4**)  Table S4. Predicted upstream miRNAs that potentially target genes known to be involved in cortical interneuronal differentiation. TPM for each miRNA was shown  Click here for additional data file

Paper: PMC5881541
